Paper: PMC10545891 (part 5 of 5)
Gene lists read by software from the paper's tables and supplementary files (Rummagene). Names were converted to human gene symbols, whatever the organism studied; row order is not kept.

Column: CTM2-13-e1429-s002.xls-Table_S9-Unnamed_0
Caption: cells, unbiasedly determined by their gene profiles and canonical markers (Figure 1C and Table **S3**)  Supporting Information  Click here for additional data file
Genes (1374): AAK1, ABI2, ABI3BP, ABL2, ABLIM1, ABLIM3, ACADVL, ACAN, ACAT1, ACBD5, ACBD6, ACIN1, ACP1, ACSL3, ACTB, ACTG1, ACTN4, ACTR2, ACTR3, ADAM10, ADAM15, ADAMTS6, ADAMTS7, ADAR, ADGRD1, ADI1, ADIRF, ADM, AFDN, AFF1, AFF4, AGFG1, AGRN, AHCY, AHI1, AHNAK, AHNAK2, AIG1, AKAP13, AKAP9, AKR1B10, AKT3, ALCAM, ALKBH2, ALPK2, ANAPC11, ANAPC5, ANGPTL4, ANK3, ANKHD1, ANKLE2, ANKRD10, ANKRD11, ANKRD12, ANKRD36, ANKRD36B, ANKRD36C, ANP32B, ANXA1, ANXA2, ANXA5, AP1G1, AP2A1, AP2S1, APOD, APOE, ARF4, ARFGEF2, ARGLU1, ARHGAP29, ARID1B, ARID4B, ARIH1, ARL4A, ARL5A, ARPC1A, ARPC1B, ARPC2, ARPC3, ARPC5, ASAH1, ASAP2, ASCC3, ASH1L, ASXL1, ATF3, ATIC, ATM, ATP1A1, ATP2A2, ATP2B4, ATP5F1D, ATP5F1E, ATP5IF1, ATP5MC1, ATP5MC3, ATP5ME, ATP5MF, ATP5MG, ATP5MJ, ATP5MK, ATP5PB, ATP5PF, ATP5PO, ATP6V0A1, ATP6V0B, ATP6V1B2, ATP9A, ATRX, ATXN2, AVL9, AZIN1, BACE2, BASP1, BAX, BBC3, BBLN, BCAT1, BCL3, BCLAF1, BCR, BDP1, BEX3, BHLHE40, BICD1, BIRC6, BNIP3, BOD1L1, BOK, BOLA3, BPTF, BRD2, BRK1, BRWD1, BSCL2, BSG, BTG2, BZW1, BZW2, C12orf75, C19orf33, C19orf53, C1QBP, C1QTNF3, C1S, C1orf122, C1orf198, C3orf49, C8orf48, CA12, CA3, CAB39L, CACUL1, CADPS2, CALD1, CALM1, CALM3, CAND1, CANX, CAPG, CAPN2, CAPN7, CAPNS1, CAPZB, CARMIL1, CASP4, CASP8, CAVIN3, CBR1, CCDC146, CCDC80, CCN1, CCND1, CCNL1, CCNL2, CCNT2, CCT3, CCT5, CD109, CD151, CD164, CD24, CD46, CD70, CD74, CD81, CD9, CDC37, CDC42, CDC42BPA, CDC42EP4, CDC50A, CDH10, CDH11, CDH8, CDK12, CDK13, CDK2AP1, CDK5RAP3, CDK6, CDV3, CEBPD, CEP350, CEP85L, CEP95, CERS2, CERS6, CFL1, CFLAR, CGREF1, CHCHD10, CHCHD2, CHD1, CHD2, CHD4, CHD9, CHI3L2, CHMP2A, CHP1, CHPF, CHRM2, CHST12, CKAP4, CLDN23, CLEC18A, CLINT1, CLIP1, CLK1, CLPTM1L, CLTC, CMBL, CNBP, CNIH4, CNN3, CNOT2, CNOT4, COA4, COBLL1, COL11A1, COL11A2, COL2A1, COL5A2, COL6A3, COL8A1, COL9A3, COLGALT2, COMT, COMTD1, COPA, COPB1, COPS9, COPZ1, COPZ2, COX17, COX20, COX4I1, COX5A, COX6A1, COX6B1, COX6C, COX7A1, COX7A2, COX7B, COX7C, COX8A, COXFA4, COXFA4L2, CPEB4, CPLANE1, CPM, CREB3L2, CREBZF, CRIM1, CRIP2, CRYAB, CSDE1, CSNK1A1, CSNK1E, CSPG4, CST3, CSTB, CTNNB1, CTNND1, CTSF, CTSL, CTTN, CUTA, CUX1, CXCL1, CYBA, CYC1, CYP51A1, DAP3, DBI, DBN1, DCAF8, DCLK2, DDB2, DDIT3, DDIT4, DDIT4L, DDR1, DDR2, DDX10, DDX17, DDX18, DDX24, DDX39B, DDX3X, DDX42, DDX46, DDX5, DDX6, DEGS1, DENND2B, DKC1, DMTF1, DNAAF9, DNAJB1, DNAJB11, DNAJB4, DNAJB6, DNM1L, DNPH1, DOCK11, DOCK5, DOCK7, DSC3, DSP, DST, DTWD1, DUSP1, DUSP11, DUSP23, DYNC1H1, DYNC1LI2, DYNC2I1, DYNLL1, DYNLRB1, DYRK3, EBPL, ECI1, ECRG4, EDIL3, EEF1A2, EEF1B2, EEF1G, EEF2, EFEMP1, EFNA1, EGFR, EGR1, EHD3, EHD4, EIF1AX, EIF1B, EIF3B, EIF3E, EIF3M, EIF4A1, EIF4B, EIF4EBP1, EIF4G2, EIF5, EIF5A, ELOB, ELOC, EMC10, EML4, EMP1, EMP2, ENAH, ENC1, ENOSF1, ENPP1, ENSA, EPB41L2, EPB41L3, EPCAM, EPHX1, EPRS1, EPS8, EPS8L2, ERC1, ERRFI1, ESYT2, ETNK1, ETV1, EWSR1, EXOC1, EXOC4, EXOSC5, EXT1, EZR, FABP5, FABP6, FADS1, FADS2, FAM133B, FAM174C, FAM216A, FARP1, FBL, FDFT1, FDPS, FDXR, FGD4, FGL2, FHAD1, FIS1, FKBP10, FKBP11, FKBP1A, FKBP4, FKBP5, FLNA, FLT1, FMOD, FN1, FNBP4, FNDC3B, FNDC4, FOS, FOSB, FOXA1, FOXP1, FSAF1, FSTL1, FSTL3, FTH1, FTL, FUCA2, FUS, FXR1, FZD4, GADD45B, GADD45GIP1, GALNT10, GALNT2, GALNT3, GALNT5, GAMT, GAS6, GATAD1, GCC2, GDF15, GFPT1, GGNBP2, GJA1, GLG1, GLS, GLUL, GM2A, GMCL1, GNAS, GOLGA3, GOLGA4, GOLGA8B, GOLGB1, GPAA1, GPATCH4, GPATCH8, GPBAR1, GPBP1, GPI, GPM6A, GPR143, GPX4, GRINA, GRN, GSTM2, GSTM3, GSTP1, GTF2I, GTF3C1, GUK1, H1-10, H1-2, H2AC25, H3-3A, HACD3, HACL2, HAPLN1, HAPLN3, HCFC1R1, HDDC2, HDGF, HECTD4, HELZ, HERC2, HERPUD1, HEXA, HIF1A, HILPDA, HIPK3, HLA-E, HM13, HMBS, HMGN1, HNRNPA2B1, HNRNPA3, HNRNPDL, HNRNPH1, HNRNPH3, HNRNPR, HNRNPU, HOPX, HOXA10, HOXA7, HOXB2, HP1BP3, HPCAL1, HPS4, HSBP1, HSF4, HSP90AB1, HSP90B1, HSPA1A, HSPA1B, HSPB1, HSPB2, HSPD1, HSPE1, HSPG2, HSPH1, HTATIP2, HTATSF1, HTRA1, HUWE1, HVCN1, HYOU1, IARS2, ID2, ID4, IDS, IER2, IER3, IER5, IFI44, IFI6, IFITM2, IFITM3, IFRD1, IFT57, IGF2BP1, IGF2R, IGFBP7, IGSF8, IL18, IL6R, IL6ST, IL7, ILF3, INTS3, INTS6, IQGAP1, IRF1, IRF2BP2, ISG15, ITGA1, ITGA10, ITGA3, ITGA5, ITGB1, ITGB1BP1, ITK, ITM2A, ITM2B, ITPR2, ITPR3, ITPRID2, ITSN2, IVNS1ABP, JCAD, JMJD1C, JTB, JUN, JUNB, JUND, KANSL1, KCNK15, KCNK2, KCNMB4, KDELR2, KDELR3, KDM5B, KIAA0232, KIAA1217, KLF2, KLF4, KLF5, KLF6, KLHL21, KLRC2, KMT2A, KMT2C, KMT2E, KRT13, KRT19, KRTCAP2, KRTCAP3, LAGE3, LAMA4, LAMA5, LAMB1, LAMB2, LAMC1, LAMTOR2, LAPTM4B, LARP1, LARS1, LDHA, LDHB, LENG8, LGALS1, LGALS3, LGALS3BP, LGR5, LGR6, LIMCH1, LIMS1, LMAN1, LMAN2, LMNA, LMX1A, LONP2, LPIN2, LPP, LRATD1, LRIG3, LRP1, LRP11, LRP5, LRRFIP1, LRRFIP2, LSM7, LTBP3, LUC7L, LUC7L2, LUC7L3, LY6E, LYPLA1, LYST, MACF1, MACROD1, MAGED2, MAGOHB, MALT1, MAP3K2, MAP3K4, MAP4, MAP4K4, MAT2A, MBNL1, MBNL2, MBOAT2, MBTPS1, MCL1, MCOLN3, MCTS1, MDH1, MDH2, MDM2, MDM4, MEST, MET, MFGE8, MGAT5, MGLL, MGP, MGST1, MIA, MICOS10, MICOS13, MIDN, MIF, MKLN1, MLXIP, MON2, MPHOSPH8, MPV17, MRC2, MRPL12, MRPL21, MRPL24, MRPL33, MRPL4, MRPL51, MRPS12, MRPS14, MRPS17, MRPS21, MSI2, MSMO1, MT-ATP6, MT-ATP8, MT-CO1, MT-CO2, MT-CO3, MT-CYB, MT-ND1, MT-ND2, MT-ND3, MT-ND4, MT-ND4L, MT-ND5, MT-ND6, MT1A, MT1E, MT1G, MT1M, MT1X, MT2A, MTDH, MTLN, MTMR7, MTR, MTSS2, MUC1, MVP, MYADM, MYDGF, MYH9, MYL6, MYL9, MYO9A, MZT2B, N4BP2L2, NAA38, NABP1, NAGK, NAP1L1, NAP1L4, NAV2, NCAM1, NCKAP1, NCOR1, NDUFA1, NDUFA11, NDUFA2, NDUFA3, NDUFA6, NDUFA7, NDUFAF8, NDUFB1, NDUFB11, NDUFB2, NDUFB3, NDUFB9, NDUFC1, NDUFS2, NDUFS5, NDUFS6, NDUFS7, NDUFS8, NDUFV1, NEDD4L, NEDD8, NEDD9, NEK7, NF1, NFAT5, NFE2L2, NFIA, NFIC, NFKBIA, NHP2, NKTR, NKX2-5, NMB, NME1, NME2, NME4, NOB1, NOL3, NONO, NOP56, NOP58, NOPCHAP1, NPAS2, NPC2, NPEPPS, NQO1, NR2F6, NR3C1, NR4A1, NRDC, NRIP1, NRIP3, NSA2, NSD3, NSMCE1, NSUN5, NSUN7, NT5DC3, NUDT4, NUFIP2, NUMA1, NUP98, NUPR1, NUTF2, OAZ1, ODC1, OFD1, OGA, OGT, OLA1, OSBPL9, OST4, P3H2, P4HB, PABPN1, PAFAH1B1, PAFAH1B3, PAG1, PAICS, PAIP2, PAK2, PALLD, PAM16, PAPSS2, PARD3B, PARK7, PARP1, PARVA, PAWR, PAXBP1, PBX1, PCBP2, PCF11, PCM1, PCNP, PCNX4, PCSK2, PDCD5, PDE1A, PDE4DIP, PDIA3, PDK4, PDXDC1, PDXK, PELI1, PES1, PFDN2, PFDN4, PFDN5, PFN1, PGM3, PHF20L1, PHF3, PHLDA1, PHLDA2, PHLDA3, PICALM, PIK3R3, PIP5K1A, PJA2, PKN2, PLAC8, PLD3, PLEKHA1, PLEKHH2, PLIN2, PLOD2, PLP2, PLPP2, PLPP5, PLXNA2, PNISR, PNN, PNRC1, PODXL2, POGZ, POLD4, POLE4, POLR2A, POLR2G, POLR2J3, POLR2L, POM121, POM121C, PON2, PON3, PPA1, PPDPF, PPFIBP1, PPIA, PPIB, PPP1R10, PPP1R12B, PPP1R14B, PPP1R15A, PPP1R15B, PPP1R3B, PPP1R3C, PPP2R1A, PPP4R3B, PRDX1, PRDX2, PRDX4, PRDX5, PRDX6, PRELID1, PRELP, PRKDC, PRKRIP1, PRMT1, PRMT2, PRP4K, PRPF40A, PRPF8, PRRC2C, PSAP, PSMA1, PSMA4, PSMA5, PSMB3, PSMB6, PSMB9, PSMD1, PSMD4, PSMD7, PSMD8, PTGES3, PTK2, PTMA, PTN, PTP4A3, PTPN1, PTPN12, PTPRD, PTPRF, PTPRK, PUM2, PYGL, QKI, QSOX1, QTRT1, RAB13, RAB21, RAB22A, RAB32, RAB34, RAB3B, RAB5IF, RAB6A, RAB7A, RABAC1, RACK1, RAI14, RAN, RANBP1, RANBP2, RAP1B, RAPGEF5, RAPH1, RASD1, RBBP6, RBIS, RBL2, RBM25, RBM33, RBM39, RBMS1, RBMX, RBPMS, RBX1, RCN3, REC8, REV1, REX1BD, RGCC, RGS16, RGS2, RHEB, RHOA, RHOB, RHOBTB3, RIC1, RIC3, RIOK3, RIPK4, RNASE1, RNASE11, RNASE4, RND3, RNF115, RNF19A, RNF212, RNF213, RNMT, RO60, ROCK2, ROMO1, RORA, RPA3, RPH3AL, RPL12, RPL13, RPL13A, RPL14, RPL15, RPL18A, RPL21, RPL22L1, RPL23, RPL23A, RPL27, RPL27A, RPL28, RPL32, RPL34, RPL36, RPL36A, RPL36AL, RPL37, RPL39, RPL5, RPL7, RPL8, RPLP0, RPLP2, RPS11, RPS13, RPS15, RPS15A, RPS16, RPS17, RPS19, RPS2, RPS23, RPS25, RPS27, RPS27L, RPS29, RPS3, RPS3A, RPS4Y1, RPS5, RPS8, RPS9, RPSA, RRBP1, RRP15, RSRC2, RSRP1, RTF2, RTL8C, RTN4, RYR2, S100A1, S100A10, S100A11, S100A13, S100A6, S100B, SAMD4B, SAMD5, SAT1, SCAF11, SCAMP3, SCARA5, SCG5, SCIN, SCRG1, SDCCAG8, SDF2L1, SDF4, SDHC, SDR16C5, SEC22B, SEC31A, SEC61A1, SEC61G, SELENBP1, SELENOM, SELENOP, SELENOW, SEM1, SEMA3A, SEMA3E, SENP6, SEPTIN2, SERF2, SERPINB1, SERPINB2, SERPINH1, SERTAD1, SESN3, SET, SETD5, SEZ6L2, SF1, SF3B1, SF3B3, SF3B5, SFPQ, SGIP1, SGK1, SGMS2, SH2D4A, SH3BGRL3, SHMT2, SIK3, SIN3B, SKAP2, SKP1, SLC12A2, SLC16A3, SLC1A3, SLC20A1, SLC25A37, SLC25A5, SLC2A1, SLC2A11, SLC35F5, SLC38A10, SLC38A2, SLC39A1, SLC39A10, SLC39A4, SLC3A2, SLC44A1, SLC7A2, SLFN11, SLIRP, SLPI, SLX9, SMARCA1, SMC6, SMCHD1, SMG1, SMIM3, SMOC2, SNCG, SND1, SNORC, SNRNP200, SNRNP70, SNRPB, SNRPD2, SNRPE, SNRPF, SNX3, SNX31, SNX9, SOCS3, SOD1, SOD2, SON, SORBS2, SOX4, SOX5, SOX6, SOX9, SPAG9, SPATS2L, SPG21, SPG7, SPIDR, SPINT2, SPOCK1, SPP1, SPPL2A, SPTAN1, SPTBN1, SPTLC3, SQLE, SQSTM1, SREK1, SRGN, SRM, SRP9, SRPK2, SRRM1, SRRM2, SRSF1, SRSF10, SRSF11, SRSF2, SRSF3, SRSF4, SRSF5, SRSF7, SSR4, ST13, ST3GAL1, STAT3, STC2, STK4, STX16, SUB1, SUCO, SUN1, SYCP2L, SYNE1, SYNE2, SYTL1, TAF10, TAF15, TAF1D, TAGLN2, TANC1, TARBP1, TBC1D8, TCAF1, TCF25, TCF4, TEAD1, TENM3, TES, TF, TFAP2A, TGFA, TGFBI, TGFBR3, TGM1, TGM2, THY1, TIAM2, TIMM13, TIMM17A, TIMM8B, TIPARP, TIPRL, TJP1, TKT, TLCD5, TLE5, TM4SF1, TM4SF18, TM7SF3, TM9SF3, TMA7, TMED7, TMEM131, TMEM163, TMEM165, TMEM179B, TMEM205, TMEM208, TMEM219, TMEM238, TMEM258, TMEM259, TMEM263, TMEM65, TMEM70, TMEM9, TMEM91, TMSB4X, TMX2, TNFRSF10B, TNFRSF10C, TNFRSF12A, TNFSF9, TNRC6A, TNS3, TOB1, TOMM20, TP53, TP53BP1, TP53I13, TPD52L1, TPM1, TPR, TPT1, TRA2A, TRA2B, TRAP1, TRIB1, TRIL, TRIM44, TRIM73, TRIP12, TRMT112, TRPC4AP, TRPM4, TRPS1, TSC22D3, TSLP, TSPAN3, TSPAN4, TSPAN7, TSPYL2, TTC17, TTC3, TTLL7, TUBA1A, TUBA1B, TUBB2A, TUBB3, TUBB4B, TUG1, TUT4, TXN, TXNDC17, TXNIP, U2SURP, UAP1, UBB, UBE2G2, UBE2Q2, UBE2V1, UBE3A, UBL5, UBR4, UBXN4, UCHL1, UFC1, UFD1, UGP2, UHMK1, UNC93B1, UQCC3, UQCR10, UQCR11, UQCRQ, URI1, USP15, USP22, USP34, USP48, USP8, VAMP3, VAMP5, VAMP8, VCL, VCP, VEGFA, VMP1, VPS13C, WASHC4, WFDC2, WSB1, WTAP, WWP2, XPO1, XYLT1, YBX1, YBX3, YDJC, YIPF3, YPEL5, YWHAG, YWHAH, YWHAZ, ZC3H7A, ZDHHC7, ZDHHC9, ZFAND3, ZFAND5, ZFC3H1, ZFHX3, ZFHX4, ZFP36, ZFP36L2, ZIC1, ZNF207, ZNF280D, ZNF292, ZNF385B, ZNF385D, ZNF451, ZNF532, ZNF638, ZNF655, ZNF708, ZNF83, ZNF841, ZNHIT1, ZNRF3, ZRANB2, ZYX

Column: CTM2-13-e1429-s002.xls-Table_S9-Unnamed_7
Caption: cells, unbiasedly determined by their gene profiles and canonical markers (Figure 1C and Table **S3**)  Supporting Information  Click here for additional data file
Genes (1367): AAK1, ABI2, ABI3BP, ABL2, ABLIM1, ABLIM3, ACADVL, ACAN, ACAT1, ACBD5, ACBD6, ACIN1, ACP1, ACSL3, ACTB, ACTG1, ACTN4, ACTR2, ACTR3, ADAM10, ADAM15, ADAMTS6, ADAMTS7, ADAR, ADGRD1, ADI1, ADIRF, ADM, AFDN, AFF1, AFF4, AGFG1, AGRN, AHCY, AHI1, AHNAK, AHNAK2, AIG1, AKAP13, AKAP9, AKR1B10, AKT3, ALCAM, ALKBH2, ALPK2, ANAPC11, ANAPC5, ANGPTL4, ANK3, ANKHD1, ANKLE2, ANKRD10, ANKRD11, ANKRD12, ANKRD36, ANKRD36B, ANKRD36C, ANP32B, ANXA1, ANXA2, ANXA5, AP1G1, AP2A1, AP2S1, APOD, APOE, ARF4, ARFGEF2, ARGLU1, ARHGAP29, ARID1B, ARID4B, ARIH1, ARL4A, ARL5A, ARPC1A, ARPC1B, ARPC2, ARPC3, ARPC5, ASAH1, ASAP2, ASCC3, ASH1L, ASXL1, ATF3, ATIC, ATM, ATP1A1, ATP2A2, ATP2B4, ATP5F1D, ATP5F1E, ATP5IF1, ATP5MC1, ATP5MC3, ATP5ME, ATP5MF, ATP5MG, ATP5MJ, ATP5MK, ATP5PB, ATP5PF, ATP5PO, ATP6V0A1, ATP6V0B, ATP6V1B2, ATP9A, ATRX, ATXN2, AVL9, AZIN1, BACE2, BASP1, BAX, BBC3, BBLN, BCAT1, BCL3, BCLAF1, BCR, BDP1, BEX3, BHLHE40, BICD1, BIRC6, BNIP3, BOD1L1, BOK, BOLA3, BPTF, BRD2, BRK1, BRWD1, BSCL2, BSG, BTG2, BZW1, BZW2, C12orf75, C19orf33, C19orf53, C1QBP, C1QTNF3, C1S, C1orf122, C1orf198, C3orf49, C8orf48, CA12, CA3, CAB39L, CACUL1, CADPS2, CALD1, CALM1, CALM3, CAND1, CANX, CAPG, CAPN2, CAPN7, CAPNS1, CAPZB, CARMIL1, CASP4, CASP8, CAVIN3, CBR1, CCDC146, CCDC80, CCN1, CCND1, CCNL1, CCNL2, CCNT2, CCT3, CCT5, CD109, CD151, CD164, CD24, CD46, CD70, CD74, CD81, CD9, CDC37, CDC42, CDC42BPA, CDC42EP4, CDC50A, CDH10, CDH11, CDH8, CDK12, CDK13, CDK2AP1, CDK5RAP3, CDK6, CDV3, CEBPD, CEP350, CEP85L, CEP95, CERS2, CERS6, CFL1, CFLAR, CGREF1, CHCHD10, CHCHD2, CHD1, CHD2, CHD4, CHD9, CHI3L2, CHMP2A, CHP1, CHPF, CHRM2, CHST12, CKAP4, CLDN23, CLEC18A, CLINT1, CLIP1, CLK1, CLPTM1L, CLTC, CMBL, CNBP, CNIH4, CNN3, CNOT2, CNOT4, COA4, COBLL1, COL11A1, COL11A2, COL2A1, COL5A2, COL6A3, COL8A1, COL9A3, COLGALT2, COMT, COMTD1, COPA, COPB1, COPS9, COPZ1, COPZ2, COX17, COX20, COX4I1, COX5A, COX6A1, COX6B1, COX6C, COX7A1, COX7A2, COX7B, COX7C, COX8A, COXFA4, COXFA4L2, CPEB4, CPLANE1, CPM, CREB3L2, CREBZF, CRIM1, CRIP2, CRYAB, CSDE1, CSNK1A1, CSNK1E, CSPG4, CST3, CSTB, CTNNB1, CTNND1, CTSF, CTSL, CTTN, CUTA, CUX1, CXCL1, CYBA, CYC1, CYP51A1, DAP3, DBI, DBN1, DCAF8, DCLK2, DDB2, DDIT3, DDIT4, DDIT4L, DDR1, DDR2, DDX10, DDX17, DDX18, DDX24, DDX39B, DDX3X, DDX42, DDX46, DDX5, DDX6, DEGS1, DENND2B, DKC1, DMTF1, DNAAF9, DNAJB1, DNAJB4, DNAJB6, DNM1L, DNPH1, DOCK11, DOCK5, DOCK7, DSC3, DSP, DST, DTWD1, DUSP1, DUSP23, DYNC1H1, DYNC1LI2, DYNC2I1, DYNLL1, DYNLRB1, DYRK3, EBPL, ECI1, ECRG4, EDIL3, EEF1A2, EEF1B2, EEF1G, EEF2, EFEMP1, EFNA1, EGFR, EGR1, EHD3, EHD4, EIF1AX, EIF1B, EIF3B, EIF3E, EIF3M, EIF4A1, EIF4B, EIF4EBP1, EIF4G2, EIF5, EIF5A, ELOB, ELOC, EMC10, EML4, EMP1, EMP2, ENAH, ENC1, ENOSF1, ENPP1, ENSA, EPB41L2, EPB41L3, EPCAM, EPHX1, EPRS1, EPS8, EPS8L2, ERC1, ERRFI1, ESYT2, ETNK1, ETV1, EWSR1, EXOC1, EXOC4, EXOSC5, EXT1, EZR, FABP5, FABP6, FADS1, FADS2, FAM133B, FAM174C, FAM216A, FARP1, FBL, FDFT1, FDPS, FDXR, FGD4, FGL2, FHAD1, FIS1, FKBP10, FKBP11, FKBP1A, FKBP4, FKBP5, FLNA, FLT1, FMOD, FN1, FNBP4, FNDC3B, FNDC4, FOS, FOSB, FOXA1, FOXP1, FSAF1, FSTL1, FSTL3, FTH1, FTL, FUCA2, FUS, FXR1, FZD4, GADD45B, GADD45GIP1, GALNT10, GALNT2, GALNT3, GALNT5, GAMT, GAS6, GATAD1, GCC2, GDF15, GFPT1, GGNBP2, GJA1, GLG1, GLS, GLUL, GM2A, GMCL1, GNAS, GOLGA3, GOLGA4, GOLGA8B, GOLGB1, GPAA1, GPATCH4, GPATCH8, GPBAR1, GPBP1, GPI, GPM6A, GPR143, GPX4, GRINA, GRN, GSTM2, GSTM3, GSTP1, GTF2I, GTF3C1, GUK1, H1-10, H1-2, H2AC25, H3-3A, HACD3, HACL2, HAPLN1, HAPLN3, HCFC1R1, HDDC2, HDGF, HECTD4, HELZ, HERC2, HERPUD1, HEXA, HIF1A, HILPDA, HIPK3, HLA-E, HM13, HMBS, HMGN1, HNRNPA2B1, HNRNPA3, HNRNPDL, HNRNPH1, HNRNPH3, HNRNPR, HNRNPU, HOPX, HOXA10, HOXA7, HOXB2, HP1BP3, HPCAL1, HPS4, HSBP1, HSF4, HSP90AB1, HSP90B1, HSPA1A, HSPA1B, HSPB1, HSPB2, HSPD1, HSPE1, HSPG2, HSPH1, HTATIP2, HTATSF1, HTRA1, HUWE1, HVCN1, HYOU1, IARS2, ID2, ID4, IDS, IER2, IER3, IER5, IFI44, IFI6, IFITM2, IFITM3, IFRD1, IFT57, IGF2BP1, IGF2R, IGFBP7, IGSF8, IL18, IL6R, IL6ST, IL7, ILF3, INTS3, INTS6, IQGAP1, IRF1, IRF2BP2, ISG15, ITGA1, ITGA10, ITGA3, ITGA5, ITGB1, ITGB1BP1, ITK, ITM2A, ITM2B, ITPR2, ITPR3, ITPRID2, ITSN2, IVNS1ABP, JCAD, JMJD1C, JTB, JUN, JUNB, JUND, KANSL1, KCNK15, KCNK2, KCNMB4, KDELR2, KDELR3, KDM5B, KIAA0232, KIAA1217, KLF2, KLF4, KLF5, KLF6, KLHL21, KLRC2, KMT2A, KMT2C, KMT2E, KRT13, KRT19, KRTCAP2, KRTCAP3, LAGE3, LAMA4, LAMA5, LAMB1, LAMB2, LAMC1, LAMTOR2, LAPTM4B, LARP1, LARS1, LDHA, LDHB, LENG8, LGALS1, LGALS3, LGALS3BP, LGR5, LGR6, LIMCH1, LIMS1, LMAN1, LMAN2, LMNA, LMX1A, LONP2, LPIN2, LPP, LRATD1, LRIG3, LRP1, LRP5, LRRFIP1, LRRFIP2, LSM7, LTBP3, LUC7L, LUC7L2, LUC7L3, LY6E, LYPLA1, LYST, MACF1, MACROD1, MAGED2, MAGOHB, MALT1, MAP3K2, MAP3K4, MAP4, MAP4K4, MAT2A, MBNL1, MBNL2, MBOAT2, MBTPS1, MCL1, MCOLN3, MCTS1, MDH1, MDH2, MDM2, MDM4, MEST, MET, MFGE8, MGAT5, MGLL, MGP, MGST1, MIA, MICOS10, MICOS13, MIDN, MIF, MKLN1, MLXIP, MON2, MPHOSPH8, MPV17, MRC2, MRPL12, MRPL21, MRPL24, MRPL33, MRPL4, MRPL51, MRPS12, MRPS14, MRPS17, MRPS21, MSI2, MSMO1, MT-ATP6, MT-ATP8, MT-CO1, MT-CO2, MT-CO3, MT-CYB, MT-ND1, MT-ND2, MT-ND3, MT-ND4, MT-ND4L, MT-ND5, MT-ND6, MT1A, MT1E, MT1G, MT1M, MT1X, MT2A, MTDH, MTLN, MTMR7, MTR, MTSS2, MUC1, MVP, MYADM, MYDGF, MYH9, MYL6, MYL9, MYO9A, MZT2B, N4BP2L2, NAA38, NABP1, NAGK, NAP1L1, NAP1L4, NAV2, NCAM1, NCKAP1, NCOR1, NDUFA1, NDUFA11, NDUFA2, NDUFA3, NDUFA6, NDUFA7, NDUFAF8, NDUFB1, NDUFB11, NDUFB2, NDUFB3, NDUFB9, NDUFC1, NDUFS2, NDUFS5, NDUFS6, NDUFS7, NDUFS8, NDUFV1, NEDD4L, NEDD8, NEDD9, NEK7, NF1, NFAT5, NFE2L2, NFIA, NFIC, NFKBIA, NHP2, NKTR, NKX2-5, NMB, NME1, NME2, NME4, NOB1, NOL3, NONO, NOP56, NOP58, NOPCHAP1, NPAS2, NPC2, NPEPPS, NQO1, NR2F6, NR3C1, NR4A1, NRDC, NRIP1, NRIP3, NSA2, NSD3, NSMCE1, NSUN5, NSUN7, NT5DC3, NUDT4, NUFIP2, NUMA1, NUP98, NUPR1, NUTF2, OAZ1, ODC1, OFD1, OGA, OGT, OLA1, OSBPL9, OST4, P3H2, P4HB, PABPN1, PAFAH1B1, PAFAH1B3, PAG1, PAICS, PAIP2, PAK2, PALLD, PAM16, PAPSS2, PARD3B, PARK7, PARP1, PARVA, PAWR, PAXBP1, PBX1, PCBP2, PCF11, PCM1, PCNP, PCNX4, PCSK2, PDCD5, PDE1A, PDE4DIP, PDIA3, PDK4, PDXDC1, PDXK, PELI1, PES1, PFDN2, PFDN4, PFDN5, PFN1, PGM3, PHF20L1, PHF3, PHLDA1, PHLDA2, PHLDA3, PICALM, PIK3R3, PIP5K1A, PJA2, PKN2, PLAC8, PLD3, PLEKHA1, PLEKHH2, PLIN2, PLOD2, PLP2, PLPP2, PLPP5, PLXNA2, PNISR, PNN, PNRC1, PODXL2, POGZ, POLD4, POLE4, POLR2A, POLR2G, POLR2J3, POLR2L, POM121, POM121C, PON2, PON3, PPA1, PPDPF, PPFIBP1, PPIA, PPIB, PPP1R10, PPP1R12B, PPP1R14B, PPP1R15A, PPP1R15B, PPP1R3B, PPP1R3C, PPP2R1A, PPP4R3B, PRDX1, PRDX2, PRDX4, PRDX5, PRDX6, PRELID1, PRELP, PRKDC, PRKRIP1, PRMT1, PRMT2, PRP4K, PRPF40A, PRPF8, PRRC2C, PSAP, PSMA1, PSMA4, PSMA5, PSMB3, PSMB6, PSMB9, PSMD1, PSMD4, PSMD7, PSMD8, PTGES3, PTK2, PTMA, PTN, PTP4A3, PTPN1, PTPN12, PTPRD, PTPRF, PTPRK, PUM2, PYGL, QKI, QSOX1, QTRT1, RAB13, RAB21, RAB22A, RAB32, RAB34, RAB3B, RAB5IF, RAB6A, RAB7A, RABAC1, RACK1, RAI14, RAN, RANBP1, RANBP2, RAP1B, RAPGEF5, RAPH1, RASD1, RBBP6, RBIS, RBL2, RBM25, RBM33, RBM39, RBMS1, RBMX, RBPMS, RBX1, RCN3, REC8, REV1, REX1BD, RGCC, RGS16, RGS2, RHEB, RHOA, RHOB, RHOBTB3, RIC1, RIC3, RIOK3, RIPK4, RNASE1, RNASE4, RND3, RNF115, RNF19A, RNF212, RNF213, RNMT, RO60, ROCK2, ROMO1, RORA, RPA3, RPH3AL, RPL12, RPL13, RPL13A, RPL14, RPL15, RPL18A, RPL21, RPL22L1, RPL23, RPL23A, RPL27, RPL27A, RPL28, RPL32, RPL34, RPL36, RPL36A, RPL36AL, RPL37, RPL39, RPL5, RPL7, RPL8, RPLP0, RPLP2, RPS11, RPS13, RPS15, RPS15A, RPS16, RPS17, RPS19, RPS2, RPS23, RPS25, RPS27, RPS27L, RPS29, RPS3, RPS3A, RPS4Y1, RPS5, RPS8, RPS9, RPSA, RRBP1, RRP15, RSRC2, RSRP1, RTF2, RTL8C, RTN4, RYR2, S100A1, S100A10, S100A11, S100A13, S100A6, S100B, SAMD4B, SAMD5, SAT1, SCAF11, SCAMP3, SCARA5, SCG5, SCIN, SCRG1, SDCCAG8, SDF2L1, SDF4, SDHC, SDR16C5, SEC22B, SEC31A, SEC61A1, SEC61G, SELENBP1, SELENOM, SELENOP, SELENOW, SEM1, SEMA3A, SEMA3E, SENP6, SEPTIN2, SERF2, SERPINB1, SERPINB2, SERPINH1, SERTAD1, SESN3, SET, SETD5, SEZ6L2, SF1, SF3B1, SF3B3, SF3B5, SFPQ, SGIP1, SGK1, SGMS2, SH2D4A, SH3BGRL3, SHMT2, SIK3, SIN3B, SKAP2, SKP1, SLC12A2, SLC16A3, SLC1A3, SLC20A1, SLC25A37, SLC25A5, SLC2A1, SLC35F5, SLC38A10, SLC38A2, SLC39A1, SLC39A10, SLC39A4, SLC3A2, SLC44A1, SLC7A2, SLFN11, SLIRP, SLPI, SLX9, SMARCA1, SMC6, SMCHD1, SMG1, SMIM3, SMOC2, SNCG, SND1, SNORC, SNRNP200, SNRNP70, SNRPB, SNRPD2, SNRPE, SNRPF, SNX3, SNX9, SOCS3, SOD1, SOD2, SON, SORBS2, SOX4, SOX5, SOX6, SOX9, SPAG9, SPATS2L, SPG21, SPG7, SPIDR, SPINT2, SPOCK1, SPP1, SPPL2A, SPTAN1, SPTBN1, SPTLC3, SQLE, SQSTM1, SREK1, SRGN, SRM, SRP9, SRPK2, SRRM1, SRRM2, SRSF1, SRSF10, SRSF11, SRSF2, SRSF3, SRSF4, SRSF5, SRSF7, SSR4, ST13, ST3GAL1, STAT3, STC2, STK4, STX16, SUB1, SUCO, SUN1, SYCP2L, SYNE1, SYNE2, SYTL1, TAF10, TAF15, TAF1D, TAGLN2, TANC1, TARBP1, TBC1D8, TCAF1, TCF25, TCF4, TEAD1, TENM3, TES, TF, TFAP2A, TGFA, TGFBI, TGFBR3, TGM1, TGM2, THY1, TIAM2, TIMM13, TIMM17A, TIMM8B, TIPARP, TIPRL, TJP1, TKT, TLCD5, TLE5, TM4SF1, TM4SF18, TM7SF3, TM9SF3, TMA7, TMED7, TMEM131, TMEM163, TMEM165, TMEM179B, TMEM205, TMEM208, TMEM219, TMEM238, TMEM258, TMEM259, TMEM263, TMEM65, TMEM70, TMEM9, TMSB4X, TMX2, TNFRSF10B, TNFRSF10C, TNFRSF12A, TNFSF9, TNRC6A, TNS3, TOB1, TOMM20, TP53, TP53BP1, TP53I13, TPD52L1, TPM1, TPR, TPT1, TRA2A, TRA2B, TRAP1, TRIB1, TRIL, TRIM44, TRIM73, TRIP12, TRMT112, TRPC4AP, TRPM4, TRPS1, TSC22D3, TSLP, TSPAN3, TSPAN4, TSPAN7, TSPYL2, TTC17, TTC3, TTLL7, TUBA1A, TUBA1B, TUBB2A, TUBB3, TUBB4B, TUG1, TUT4, TXN, TXNDC17, TXNIP, U2SURP, UAP1, UBB, UBE2G2, UBE2Q2, UBE2V1, UBE3A, UBL5, UBR4, UBXN4, UCHL1, UFC1, UFD1, UGP2, UHMK1, UNC93B1, UQCC3, UQCR10, UQCR11, UQCRQ, URI1, USP15, USP22, USP34, USP48, USP8, VAMP3, VAMP5, VAMP8, VCL, VCP, VEGFA, VMP1, VPS13C, WASHC4, WFDC2, WSB1, WTAP, WWP2, XPO1, XYLT1, YBX1, YBX3, YDJC, YIPF3, YPEL5, YWHAG, YWHAH, YWHAZ, ZC3H7A, ZDHHC7, ZDHHC9, ZFAND3, ZFAND5, ZFC3H1, ZFHX3, ZFHX4, ZFP36, ZFP36L2, ZIC1, ZNF207, ZNF280D, ZNF292, ZNF385B, ZNF385D, ZNF451, ZNF532, ZNF638, ZNF655, ZNF708, ZNF83, ZNF841, ZNHIT1, ZNRF3, ZRANB2, ZYX

Column: CTM2-13-e1429-s002.xls-Table_S10-Unnamed_0; CTM2-13-e1429-s002.xls-Table_S10-Unnamed_7
Caption: cells, unbiasedly determined by their gene profiles and canonical markers (Figure 1C and Table **S3**)  Supporting Information  Click here for additional data file
Genes (1160): A1BG, AAK1, ABHD14A, ABHD14B, ABI3BP, ABL2, ABLIM1, ACAA1, ACAN, ACE, ACLY, ACTB, ACTN4, ACTR10, ADAR, ADH5, ADIRF, ADM, ADSS2, AEBP1, AFF1, AGRN, AGT, AHCY, AK1, AK4, AKR1B10, AKR7A2, AKT3, ALDH18A1, ALDH3B1, ALDOA, ALG8, ANKDD1A, ANKRD28, ANP32B, ANXA2, ANXA4, ANXA8, AP3D1, APC, APH1A, APLP2, APMAP, APOD, APOE, APP, APPL1, APRT, ARF6, ARG2, ARHGAP5, ARHGEF1, ARID4B, ARL2BP, ARL4D, ARL5A, ARL6IP1, ARL6IP5, ARL8B, ARLN, ARPC1A, ARPC1B, ASAH1, ASB9, ASS1, ATF3, ATG3, ATP1A1, ATP1B1, ATP2B4, ATP5F1A, ATP5F1B, ATP5MC2, ATP5MF, ATP5MJ, ATP5PF, ATP6V0B, ATP6V0E2, ATP6V1B2, AZIN1, B2M, B3GAT3, B3GNT2, BAD, BANF1, BAX, BBLN, BCAM, BCL6, BEX2, BEX3, BEX4, BHLHE40, BHLHE41, BIRC7, BMP2K, BNIP3, BRI3, BRK1, BSCL2, BSG, BTF3, BTN3A2, BZW1, C11orf96, C12orf75, C19orf33, C1GALT1, C1orf122, C1orf35, C3, C3orf49, CA12, CA2, CA3, CAB39L, CACNA2D2, CALD1, CALM1, CALR, CALU, CAPN2, CARD16, CAV2, CAVIN3, CBX4, CCDC80, CCDC85B, CCL2, CCN1, CCN2, CCN5, CCND2, CCNL2, CCT3, CD151, CD24, CD302, CD44, CD47, CD55, CD74, CD81, CD99, CDA, CDC42EP4, CDC50A, CDH11, CDH2, CDK18, CDK6, CDKN1A, CDV3, CEACAM6, CEBPD, CERS2, CFAP36, CFL1, CFL2, CFTR, CHCHD10, CHCHD6, CHI3L1, CHI3L2, CHMP2A, CHPF, CHPT1, CHST11, CHST12, CHST3, CHST4, CHURC1, CIB1, CIRBP, CITED4, CKAP4, CKB, CLDN19, CLU, CNBP, CNIH4, CNN3, CNPY2, COL11A1, COL11A2, COL16A1, COL1A2, COL2A1, COL5A1, COL5A2, COL9A3, COLGALT2, COMT, COPA, COPB1, COPZ2, COX16, COX17, COX5A, COX6B1, COX6C, COX7A1, COX7C, COXFA4L2, CPE, CPM, CPZ, CRABP2, CREG1, CRTAP, CRYAB, CRYBG1, CSDE1, CSNK1A1, CSNK2B, CSRNP1, CTNNB1, CTSA, CTSB, CTSD, CTSF, CTSH, CTSL, CTTN, CUTA, CX3CL1, CXCL14, CYB5R1, CYBA, CYS1, CYTH1, DAAM2, DAD1, DAP3, DBNDD2, DCLK1, DCTN3, DCXR, DDIT3, DDIT4, DDR1, DDR2, DDRGK1, DDX18, DDX24, DDX5, DEGS1, DENND2B, DEPP1, DHRS4, DHRS7, DIDO1, DNAJB1, DNAJC19, DOCK11, DPM3, DRAP1, DSP, DUSP23, DUSP4, DUSP5, DUSP6, DYNC1LI2, DYNLL1, ECRG4, EEF1A2, EEF1G, EFEMP1, EGFLAM, EGLN1, EID1, EIF1, EIF1AX, EIF1B, EIF2A, EIF2AK4, EIF3L, EIF4A2, EIF4B, EIF4EBP1, EIF5, EIF5A, EIF6, ELF3, ELOB, ELOC, EMC10, EMC3, EMP3, ENO2, ENPP1, ENY2, EPB41L2, EPCAM, EPRS1, EPS8L2, EPSTI1, ERAP2, ERC1, ERGIC1, ERH, ERRFI1, EVA1C, EXOSC5, EXT1, EZR, FAM162A, FAM174C, FAM50A, FBRSL1, FBXO2, FBXW5, FCGR2A, FDPS, FERMT2, FGD4, FGF2, FGL2, FKBP10, FKBP11, FKBP2, FKBP5, FLNA, FLRT2, FLT1, FMC1, FMO5, FMOD, FN1, FNTA, FOLR1, FOS, FOSB, FOXO3, FRA10AC1, FRMD6, FRY, FSCN1, FSTL3, FTH1, FXR1, FXYD1, FXYD5, FYTTD1, FZD4, GABARAP, GABARAPL1, GABRA1, GABRB2, GADD45A, GADD45B, GADD45G, GALE, GALNT5, GAMT, GAS6, GBE1, GDF10, GDF15, GFUS, GHITM, GHR, GIPC1, GK5, GLG1, GLMP, GNA11, GNAI1, GNAI2, GNAS, GNB2, GNPTAB, GOLM2, GOLPH3, GOT1, GPAA1, GPAT4, GPI, GPM6A, GPNMB, GPR157, GPRC5A, GRAMD1A, GRINA, GRN, GSN, GSTM3, GUK1, H1-0, H2AZ1, H3-3A, HACD3, HACL2, HADHA, HAPLN1, HCFC1R1, HDGF, HDLBP, HES1, HEXB, HHLA2, HIF1A, HIGD1A, HIPK2, HIVEP2, HLA-A, HLA-B, HLA-C, HLA-DPA1, HLA-DPB1, HLA-DRA, HLA-DRB1, HLA-E, HM13, HMOX1, HNRNPA1, HNRNPD, HNRNPDL, HOXA4, HPCAL1, HPN, HPSE, HS3ST1, HS3ST3A1, HSBP1, HSBP1L1, HSD17B12, HSP90AA1, HSP90AB1, HSPA1A, HSPA1B, HSPA6, HSPB1, HSPB2, HSPB6, HSPB8, HSPE1, HTRA1, HUNK, HVCN1, ID2, IER2, IER3, IER5, IFI27, IFI27L2, IFI6, IFITM3, IFRD1, IFT57, IGBP1, IGFBP2, IGFBP3, IGFBP7, IGSF1, IL32, IL5RA, IL6ST, IMP3, ING2, INTS10, INTS3, IRAK1, IRF2BP2, IRF7, ISCU, ISG15, ISG20, ISLR, ISYNA1, ITGA1, ITGA10, ITGA5, ITGAV, ITGB1, ITM2B, ITPR3, ITPRID2, ITPRIPL2, JAK1, JCAD, JDP2, JOSD2, JPT1, JTB, JUN, JUND, KANK1, KCNK2, KCNMB4, KDELR1, KDELR2, KDELR3, KGD4, KHDRBS1, KHSRP, KIAA0232, KLF2, KLF9, KLHL21, KNOP1, KRT10, KRT18, KRT19, KRT8, KRT80, KRTCAP2, KRTCAP3, LAGE3, LAMB2, LAMB3, LAMP1, LAMTOR2, LARP1, LENG8, LGALS3, LGALS3BP, LGALS8, LGR6, LITAF, LMAN1, LMNA, LPL, LRP1, LRP10, LRP5, LRPAP1, LRRFIP1, LRRFIP2, LSM4, LSM7, LSR, LTAP1, LTBP3, LTBP4, LY6E, LY96, LYAR, LYST, MAGED1, MAGED2, MAGOHB, MAP1B, MAP1LC3B, MAP4, MAPK12, MARCKS, MAZ, MBD2, MBNL1, MBP, MCCD1, MDFI, MEAF6, MERTK, MEST, MET, METRN, METTL26, MFGE8, MGARP, MGAT4B, MGST3, MIA, MICOS13, MIF, MINAR2, MLST8, MOXD1, MPC2, MPG, MPZL1, MRGPRX3, MRPL20, MRPL21, MRPL24, MRPL43, MRPL52, MRPL55, MRPL57, MRPS12, MRPS21, MRPS34, MRPS6, MSN, MSRB3, MT-ATP6, MT-CO1, MT-CO2, MT-CO3, MT-ND1, MT-ND2, MT-ND3, MT-ND4, MT-ND4L, MT-ND5, MT1E, MT1G, MT1H, MT1M, MT1X, MT2A, MTDH, MTURN, MTUS1, MUC1, MX1, MXRA7, MXRA8, MYDGF, MYL12A, NAA10, NAA38, NACA, NAGK, NAXE, NBL1, NCAM1, NCOA7, NDNF, NDRG1, NDRG4, NDUFA11, NDUFAF3, NDUFB1, NDUFB10, NDUFB11, NDUFB2, NDUFB4, NDUFB5, NDUFB7, NDUFB8, NDUFB9, NDUFC1, NDUFC2, NDUFS4, NEDD8, NEDD9, NEK7, NET1, NFIC, NFIX, NFKBIA, NFYB, NIBAN1, NMB, NME1, NME3, NME4, NMRAL1, NNMT, NOL3, NPAS2, NPC2, NR2F2, NSA2, NT5E, NTRK2, NUCB1, NUDT16, NUDT4, NUMA1, NUTF2, NXPH4, OAS1, OCIAD2, OGT, OTULINL, OXA1L, P3H2, P3H4, P4HB, P4HTM, PABPC1, PABPN1, PACSIN3, PALLD, PAM16, PAPOLA, PARP10, PBX1, PCNP, PCSK2, PDCD5, PDCD6, PDE1A, PDK4, PDLIM1, PDLIM2, PDLIM4, PDLIM5, PDXK, PDZK1IP1, PER1, PERP, PET100, PFDN2, PFDN4, PFDN5, PFKL, PGAM1, PGAP4, PGK1, PHACTR3, PHLDA1, PHLDA3, PIEZO1, PIGT, PIK3CA, PIK3R1, PIM3, PITPNA, PJA2, PKN1, PKP2, PLA2G2A, PLAAT3, PLAC8, PLD3, PLEC, PLIN2, PLOD1, PLP2, PLPP2, PLPP5, PLPPR2, PLS1, PLXDC2, PLXNA3, PLXNB2, PMEPA1, PNRC1, PODXL2, POLD4, POLE4, POLR2G, POLR2L, POMC, PON2, POU3F3, PPDPF, PPIB, PPM1B, PPP1R12B, PPP1R14B, PPP1R15A, PPP1R2, PPP1R35, PPP2CA, PPP2R1A, PPP4R2, PRAF2, PRDX1, PRDX2, PRDX4, PRDX5, PRDX6, PRELP, PRRC2C, PRSS51, PRX, PSAP, PSMA1, PSMA6, PSMA7, PSMB3, PSMB4, PSMB5, PSMB8, PSMB9, PSMC1, PSMC3, PSMD4, PSMD6, PSMD7, PSME1, PSMG1, PTN, PTPN1, PTPN9, PTPRF, PYCR1, QSOX1, QTRT1, RAB13, RAB21, RAB2A, RAB7A, RABAC1, RACK1, RAMP1, RAN, RAP2A, RAPGEF5, RAPH1, RASD1, RASEF, RBBP6, RBIS, RBM25, RCN3, RDX, REEP3, RER1, REX1BD, RGCC, RGS16, RHEB, RHOA, RHOB, RHOBTB3, RHOD, RIC8A, RIMOC1, RNASE1, RNASEK, RNASET2, RND3, RNF128, RNF130, RNF5, RNF7, ROMO1, RPL10A, RPL11, RPL13, RPL14, RPL15, RPL18A, RPL19, RPL21, RPL24, RPL26, RPL27, RPL27A, RPL28, RPL29, RPL3, RPL32, RPL34, RPL35A, RPL36, RPL36A, RPL36AL, RPL39, RPL5, RPL6, RPL7, RPL7A, RPL9, RPLP0, RPLP2, RPS10, RPS11, RPS14, RPS17, RPS19, RPS2, RPS20, RPS23, RPS26, RPS27, RPS27A, RPS29, RPS3, RPS3A, RPS4Y1, RPS5, RPS6, RPS8, RPS9, RRAD, RRAGA, RRAGD, RRBP1, RSF1, RSL24D1, RTRAF, RUNX1, RUSC1, RUSF1, RWDD1, S100A1, S100A10, S100A11, S100A13, S100A6, S100B, SAA1, SALL3, SAMD4B, SAT1, SAV1, SBDS, SCAMP3, SCARA5, SCARB2, SCCPDH, SCG2, SCRN1, SCYL1, SDF4, SDHA, SEC11C, SEC61A1, SEC61G, SEC62, SELENOF, SELENOH, SELENOK, SELENOP, SELENOT, SELENOW, SEM1, SEMA3E, SEPTIN6, SEPTIN9, SERF2, SERINC2, SERP1, SERPINB1, SERPINE1, SERPINH1, SERPINI1, SESN3, SEZ6L2, SF3B2, SFT2D2, SGK1, SGMS2, SH3BGRL3, SH3KBP1, SHC1, SHH, SIVA1, SKAP2, SKP1, SLC12A2, SLC15A4, SLC15A5, SLC16A3, SLC1A5, SLC22A17, SLC25A3, SLC25A37, SLC25A4, SLC26A2, SLC2A1, SLC35E1, SLC39A1, SLC39A4, SLC39A7, SLC4A11, SLC52A2, SLC7A2, SLPI, SMAD9, SMDT1, SMIM1, SMIM15, SMIM3, SMOC2, SNAPC1, SND1, SNORC, SNRNP70, SNRPB, SNRPE, SNRPN, SNX17, SNX3, SOCS3, SOD1, SOD2, SON, SOS2, SOX4, SOX9, SPARCL1, SPART, SPCS1, SPG21, SPG7, SPINT1, SPINT2, SPP1, SQLE, SRGN, SRM, SRPX, SRSF10, SRSF11, SRSF5, SSBP4, SSR3, SSR4, SSU72, SSX2IP, ST13, ST3GAL1, STEAP3, STEAP4, SURF4, SVIP, SYCP2L, SYNE1, SYNJ2BP, SYNM, SYTL1, SYTL2, TACC1, TADA3, TAF10, TAF1D, TAGLN2, TALDO1, TARBP1, TBCA, TBCB, TCAF1, TCEAL2, TCF25, TCF4, TCF7L2, TCIRG1, TECR, TFG, TGFA, TGFBI, TGFBR2, TGM2, THEM4, TIMM13, TIPARP, TKT, TM4SF1, TMA7, TMCO1, TMED10, TMED2, TMEM108, TMEM123, TMEM147, TMEM163, TMEM179B, TMEM205, TMEM208, TMEM238, TMEM256, TMEM258, TMEM259, TMEM43, TMEM70, TMEM9, TMEM98, TMPO, TMPRSS3, TMSB4X, TNFRSF11B, TNFRSF12A, TNFRSF21, TNFSF13, TNFSF9, TNNT1, TOB2, TOMM7, TOX4, TP53I3, TPD52L1, TPI1, TPM2, TPM3, TPMT, TPT1, TRA2A, TRAM1, TRAPPC1, TRAPPC5, TRIL, TRIM28, TRIM4, TSC22D1, TSC22D3, TSC22D4, TSPAN4, TSPAN7, TSPO, TSPYL2, TUBA1A, TUBB, TUBB2A, TUBB3, TUSC1, TUSC2, TUSC3, TXNDC12, TXNDC17, TXNIP, UAP1, UBA1, UBA52, UBB, UBC, UBE2D3, UBE2Q1, UBXN4, UBXN6, UCHL1, UFC1, UHMK1, UNC93B1, UQCC3, UQCR10, UQCR11, UQCRC1, UQCRQ, URI1, USF2, USP53, UTRN, VAMP2, VAMP8, VASN, VAT1, VCF1, VCL, VDAC2, VLDLR, VPS28, VTI1B, WARS1, WFDC1, WFDC2, WNK1, WWP2, YBEY, YBX1, YIF1A, YIF1B, YIPF2, YIPF3, YWHAE, YWHAH, YWHAZ, ZBTB16, ZBTB20, ZBTB38, ZBTB49, ZC3H7A, ZFAND5, ZFP36, ZFP36L1, ZNF189, ZNF208, ZNF593, ZNF98, ZNHIT1, ZSCAN18, ZYX
